Paper: PMC11401848
Source: Rummagene, which extracts columns of genes from supplementary tables. Genes are given as human symbols even where the study used another organism, and not in the table's order.

Column: 41467_2024_52489_MOESM4_ESM.xlsx-Fig5d-Unnamed_0; 41467_2024_52489_MOESM4_ESM.xlsx-Fig5e-Unnamed_0; 41467_2024_52489_MOESM4_ESM.xlsx-Fig6d-Unnamed_0
Genes (5): STING1, CXCL9, CXCL10, CCL2, IL6

Column: 41467_2024_52489_MOESM4_ESM.xlsx-Fig8d-Unnamed_0
Genes (6): CCR7, VEGFA, MRC1, IL6, IL10, IL4
